Source: Rummagene, which extracts columns of genes from supplementary tables. Genes are given as human symbols even where the study used another organism, and not in the table's order.

Genes (20): FH, RAD51C, MSH6, MUTYH, SPINK1, PTEN, MSH2, BRCA1, APC, FLCN, PALB2, BARD1, ATM, HOXB13, BRCA2, CHEK2, RAD51D, BRIP1, LZTR1, MLH1
Column: genes-16-01476.nxml-Table_2-Gene_s

Paper: PMC12732780
